Gene lists read by software from the paper's tables and supplementary files (Rummagene). Names were converted to human gene symbols, whatever the organism studied; row order is not kept.

Genes (10): BCL2, CASP3, EGFR, IL1B, MAPK3, MMP9, NFKB1, SRC, TLR4, TNF
Column: mmc3.xlsx-Sheet1-Sample

Genes (5): GAPDH, NFKB1, RELA, RUNX2, TLR4
Column: mmc4.xlsx-Sheet1-Genes

Paper: PMC13659678
